Gene lists read by software from the paper's tables and supplementary files (Rummagene). Names were converted to human gene symbols, whatever the organism studied; row order is not kept.

Genes (703): PABIR3, ADGRG4, L1CAM, AP1S2, DNAAF6, SLC25A5, TCEAL2, PQBP1, MAGEB2, HDAC8, MCTS1, TIMP1, MAGEB4, FUNDC1, MAGEA12, MAP3K15, MAP7D2, EIF2S3, XG, ABCD1, TMLHE, GRPR, XKRX, ASMTL, KIF4A, GAGE12H, PRKX, OTUD5, RBM10, INTS6L, DCAF8L1, CTAG1A, STEEP1, CDKL5, F8A1, TCEAL8, IL2RG, AFF2, GRIA3, TSPAN6, RTL4, CASK, RAB41, GNL3L, TSPAN7, SPIN2A, GAGE2D, ABCB7, SPANXC, CSTF2, SEPTIN6, PPP2R3B, RRAGB, ERCC6L, MAGEC3, STK26, SH3KBP1, TFE3, RTL8B, PJA1, PRDX4, AKAP17A, CLTRN, FAM199X, GABRQ, BEX5, NDUFA1, SPANXN5, DGAT2L6, TCEAL4, RPL36A, ZNF81, SPANXA1, TBC1D8B, PSMD10, ZBTB33, ARSD, DDX3X, RGN, SLC25A53, ARSF, PAGE2B, PHF6, TMEM35A, PCDH19, TMEM31, HDX, MED12, SPANXB1, LHFPL1, CT47A11, MBNL3, BEX4, DMRTC1B, TIMM17B, NHSL2, SPIN4, SSX4, SPANXN2, OR13H1, MAGED4B, EBP, EFNB1, AR, GABRE, FAM133A, SLC9A6, ZIC3, RBBP7, TCEAL3, ZMYM3, CT47A9, ARX, FRMD7, ZNF449, ATRX, AKAP4, IRS4, GAGE1, NXF2B, LANCL3, AMOT, FTHL17, FRMPD4, IL1RAPL1, KDM6A, YY2, MAGEA1, RAB33A, POLA1, C1GALT1C1, TASL, SLC6A8, PABPC1L2A, FANCB, ATP6AP1, FGF13, HSD17B10, FAAH2, RTL8A, BRWD3, XK, EDA, PIN4, MOSPD1, SMARCA1, EOLA2, SYTL4, ZRSR2, UPRT, KDM5C, SOX3, ASB9, G6PD, GPRASP1, TGIF2LX, DKC1, XIAP, PRPS1, KLHL34, AGTR2, H2AB3, MAGEB3, IRAK1, ZNF41, CT83, IKBKG, GPC4, SPRY3, EMD, FAM47C, KRABD4, SRPX, F8, PAGE5, TLR8, XAGE1B, MTM1, MTMR8, TXLNG, PDHA1, BCOR, MAGEC2, CCDC22, TSR2, ZBED1, RTL3, TEX11, TIMM8A, SPACA5, GJB1, RPL10, TRO, THOC2, SMC1A, ACE2, HEPH, PABPC5, MAP7D3, PPEF1, RTL8C, ASB11, GPR119, SLC38A5, AIFM1, CNKSR2, PHKA1, H2AP, GSPT2, LDOC1, MAGED1, CETN2, SSR4, NEXMIF, SUV39H1, TENT5D, RPS4X, DLG3, MAGEA8, H2BW1, NONO, FMR1, ALAS2, GAGE12J, GYG2, TAB3, HCCS, LAS1L, CD40LG, TMEM47, BEX3, CHRDL1, CLDN2, PHEX, EIF1AX, CTAG1B, IL9R, SPANXN3, IQSEC2, FOXP3, ZNF182, H2AB1, GAGE2C, POF1B, RP2, DYNLT3, MAGEB1, PCDH11X, S100G, HDAC6, SPIN3, CA5B, FLNA, NKRF, RHOXF2, GDI1, MAMLD1, ZDHHC15, FAM120C, PPP1R3F, RPGR, ZC4H2, OPHN1, CSAG2, MED14, CT47A7, SSX2, CT47A4, TAF1, TMEM255A, DMRTC1, ARHGEF9, PLXNA3, APEX2, KLF8, DUSP9, GUCY2F, HAUS7, ARAF, MAGEB18, GATA1, CT47A10, IL3RA, PDZD4, VBP1, SLC25A14, ZNF630, AMELX, DCAF12L2, SRPK3, SH3BGRL, ASB12, RBMX, CUL4B, MORF4L2, MAGEC1, PBDC1, ARMCX5, CXorf38, STS, IGBP1, MAOB, ANOS1, MTMR1, ATP7A, BMP15, SASH3, PIR, RIBC1, LAGE3, STAG2, VGLL1, CLCN4, IL13RA2, NALF2, LAMP2, CENPI, TCEAL1, XAGE2, USP9X, CCNB3, MORC4, PNMA6A, CFAP47, IGSF1, SCML1, CD99L2, LPAR4, DCAF12L1, NAP1L2, BCORL1, RBMX2, SPANXA2, GPRASP3, PAK3, CT47A2, MAGEA6, SYAP1, NAP1L3, KLHL4, NUDT10, ATG4A, P2RY4, NLGN4X, TCEAL5, MAGEE1, ALG13, SLC10A3, RNF113A, PRPS2, CDK16, MOSPD2, MAGEA4, RAB39B, VCF2, FAM3A, TBL1X, TBX22, ZMAT1, RHOXF2B, GEMIN8, GPR34, BTK, PNPLA4, APOO, ASMT, CPXCR1, MID2, UBE2A, SLC9A7, SLITRK4, KCNE5, GAGE10, RPL39, FAM9A, PDZD11, MAGEA9, OGT, SLC16A2, DNASE1L1, PCSK1N, WDR13, VEGFD, GAGE12C, SLC25A43, PDK3, WDR45, SLC7A3, FAM47B, BEX2, CACNA1F, MAGT1, PTCHD1, CYLC1, RAB9A, CHM, RNF128, DACH2, GABRA3, RBM41, FHL1, SYN1, UXT, TMEM164, NOX1, PASD1, ZNF75D, OFD1, GPR174, SNX12, ITIH6, BCAP31, FAM156A, ARMCX3, TMEM185A, GPR50, SRPX2, GAGE12E, NHS, SAT1, HTATSF1, H2AB2, PORCN, ARMCX1, HNRNPH2, MCF2, CSAG1, GPM6B, ARSH, ITM2A, SOWAHD, SSX4B, PRRG1, NXT2, GAB3, SYTL5, CT47A1, WAS, SCML2, XAGE3, PHKA2, DUSP21, ARMCX6, MSN, SATL1, PRICKLE3, HMGN5, SPIN2B, SLC25A6, MSL3, TRMT2B, KLHL15, FGD1, VCX2, OTC, RAP2C, OTUD6A, CHST7, GLUD2, RS1, DCX, SPACA5B, DHRSX, MAGED2, TEX28, SH2D1A, SYP, UBL4A, NXF2, CD99, AMER1, VSIG1, NUDT11, SSX3, TSPYL2, TAF7L, PLP2, CLCN5, GAGE12G, SMPX, GPRASP2, PRRG3, RAB9B, FAM47A, XPNPEP2, PAGE1, GK, FTSJ1, GPR101, GRIPAP1, MAGEB10, OCRL, LONRF3, ERAS, HMGB3, FOXO4, VCX3A, PNCK, MAGEE2, PAGE2, SMS, RPS6KA6, VSIG4, CTPS2, OPN1MW, MECP2, SLC6A14, FUNDC2, IDS, AMMECR1, BCLAF3, AVPR2, SSX5, MTCP1, GPR143, VAMP7, WNK3, NKAP, MAGEA3, PIGA, PRAF2, ELF4, EDA2R, SSX1, HCFC1, CT47A6, TNMD, PIM2, HUWE1, KLHL13, FAM9B, F9, PLAC1, UBQLN2, TKTL1, REPS2, ATP2B3, XAGE5, PLCXD1, GLA, NYX, GLRA2, RPS6KA3, ZCCHC12, PNMA3, IL13RA1, VCX, BGN, ARSL, MAOA, TLR7, TSC22D3, RAI2, NDP, RAB40A, CSF2RA, CLIC2, UBA1, RADX, PLP1, CFP, MBTPS2, RHOXF1, MAGEB6, ITGB1BP2, ARHGAP6, RAB40AL, ACOT9, CT55, DMD, YIPF6, UBE2NL, DIAPH2, TCEAL9, FATE1, CCDC120, OPN1LW, PGK1, ZNF157, TRPC5, AKAP14, CNGA2, RENBP, BEX1, CITED1, GPR173, RLIM, DIPK2B, CYSLTR1, NAA10, SAGE1, MID1, LUZP4, EGFL6, TMSB15A, BRS3, PLXNB3, NLGN3, HTR2C, UPF3B, ZNF280C, MAGEA10, FAM50A, GDPD2, GPR82, VMA21, CT47A3, FMR1NB, ARHGEF6, PGAM4, CYBB, ENOX2, TMEM187, CXCR3, OPN1MW2, TBC1D25, CT47A8, SLC35A2, DOCK11, ZFX, POU3F4, SPANXD, SHOX, SLITRK2, UTP14A, ACTRT1, MAGEH1, TAF9B, ZXDA, DRP2, PFKFB1, MMGT1, PAGE4, NXF3, SHROOM2, GCNA, JADE3, P2RY8, COL4A5, CAPN6, HSFX1, ATP11C, IL1RAPL2, ATP1B4, BMX, USP11, PLS3, MPP1, ARHGAP4, WDR44, CDX4, TREX2, ARMCX2, ATP6AP2, ESX1, TEX13B, ARR3, PNMA5, MID1IP1, DDX53, USP26, PHF8, PABIR2, ELK1, AWAT1, P2RY10, ZXDB, GAGE12F, TCEAL7, CTAG2, ADGRG2, TCEAL6, NDUFB11, ZCCHC13, CXorf58, RBM3, RPA4, GPKOW, FAM9C, WWC3, STARD8, ZDHHC9, TENM1, NSDHL, MAGEB16, NR0B1, MAGEA2, BEND2, PABPC1L2B, SPANXN1, CBLL2, NUP62CL, SHROOM4, ZNF711, PCYT1B, PGRMC1, IDH3G, COX7B, KCND1, MXRA5, TMSB4X, HPRT1, CT47A5
Column: supp_mss267_SupplementaryTable1-SummaryData.xlsx-genes-Unnamed_2
Caption: Supplementary Data

Genes (705): PJA1, GSPT2, CLTRN, ELK1, ABCD1, UBL4A, ASB11, TXLNG, FANCB, GAGE12F, RAB41, SPACA5, PCSK1N, NDUFA1, XAGE3, SRPX2, HNRNPH2, MCTS1, BCLAF3, UBE2A, ADGRG2, PAK3, GPR174, ARMCX5, SLITRK4, RTL3, DCAF12L1, SSX2, LDOC1, TBX22, GAGE12J, FRMD7, SSX5, CT47A8, GDPD2, ITGB1BP2, ZIC3, ASB9, DACH2, IL1RAPL2, VSIG1, BTK, GPR82, CNGA2, PBDC1, CDK16, SLC6A8, TCEAL1, NKAP, DDX3X, XAGE1B, CAPN6, FAM47C, MPP1, CNKSR2, OGT, ZFX, SLC25A5, WWC3, RBM3, PQBP1, CACNA1F, SPANXN1, TCEAL9, TSPAN6, SPANXN2, DCAF12L2, GAGE2D, SPANXA1, LANCL3, FGF13, SHROOM2, H2AP, NALF2, MAGEA6, FAM120C, SLC9A7, NDUFB11, PRPS2, ATG4A, CD99, RPL39, OCRL, OR13H1, HEPH, DOCK11, IKBKG, KCND1, ARSD, PLS3, MAGEC2, USP9X, SUV39H1, PNMA5, NYX, AMOT, AFF2, GPR143, PABPC1L2B, GPM6B, PABPC1L2A, PLXNB3, FTSJ1, FRMPD4, BEX3, PHF8, PAGE5, SPANXA2, BEX2, MAGEE2, ARSH, IQSEC2, STAG2, UBE2NL, PTCHD1, POLA1, PAGE1, SPANXC, VEGFD, XAGE5, PLXNA3, F8A1, THOC2, VCX, PRPS1, ACE2, TCEAL6, CSAG1, MAGT1, RS1, UPF3B, SPIN2B, CDKL5, VCX2, NAA10, TSR2, CT55, GAGE1, F8, ZC4H2, TAF9B, HMGN5, VCX3A, DNASE1L1, TSPYL2, CT47A4, G6PD, GRIA3, CASK, UBQLN2, FAM133A, CYBB, ASMT, GAGE12E, PPP1R3F, SERPINA7, MID1, CTAG1B, H2AB3, ZCCHC12, PRRG1, RNF113A, PGRMC1, COX7B, STEEP1, PIGA, ATP11C, TMEM47, GPRASP2, LPAR4, ARMCX2, CXorf38, ERAS, FAM3A, ZNF75D, PDZD11, BEND2, PHKA2, TLR8, TBC1D25, SLC10A3, CLIC2, MMGT1, ARHGAP4, UPRT, PCDH19, MAGEE1, COL4A5, IRS4, CT47A11, XAGE2, DUSP9, MTM1, ATRX, YIPF6, TIMM17B, CSF2RA, DMRTC1B, CLCN5, RBBP7, FATE1, ZXDA, KCNE5, TAF1, SLC25A14, MAGEA4, SYTL4, CT47A5, HUWE1, USP26, GABRE, HDX, MAGEA3, SHROOM4, F8A3, MTMR8, HDAC8, NONO, DHRSX, TIMM8A, RAB33A, AP1S2, LONRF3, RGN, GNL3L, PASD1, PDHA1, GAB3, PRDX4, PNMA3, CPXCR1, ASB12, GYG2, GAGE12G, ZNF280C, MAP7D2, XK, IDS, PNMA6A, RHOXF2, GPR119, BMX, SLC7A3, WDR13, NXF3, PABPC5, ZDHHC9, ARSL, NUP62CL, TMEM164, RAB40AL, ASMTL, WAS, PSMD10, ARMCX6, CSAG2, GPRASP3, MAGEB6, IDH3G, SMPX, PLP1, GK, ZBTB33, EMD, NHS, PRRG3, PLAC1, ZNF711, RAB39B, MED14, GUCY2F, MAOB, RPA4, MBNL3, OTC, NHSL2, JADE3, TLR7, RRAGB, P2RY4, FAM9C, GAGE12H, MAP3K15, ALAS2, CLDN2, SMC1A, PGAM4, GCNA, CT47A1, FMR1NB, CT47A2, SPANXN3, SOWAHD, MSN, SH3BGRL, GPC4, OPHN1, RTL8B, CTPS2, AKAP4, KLF8, PNPLA4, RADX, VGLL1, HCCS, ZMYM3, NSDHL, CFAP47, MOSPD1, DUSP21, HTATSF1, ACTRT1, OTUD5, PIM2, NOX1, SYAP1, L1CAM, KLHL34, SSX4B, MAGEA2B, MID2, CT47A10, HAUS7, TCEAL7, ATP2B3, VBP1, MORC4, VSIG4, RAB9B, SSX4, MAGEC3, RPL10, PFKFB1, GEMIN8, AKAP17A, APOO, CSTF2, WDR45, MTCP1, TAB3, SLC9A6, TMSB15A, KRABD4, AVPR2, GLA, ADGRG4, BEX4, GRIPAP1, NAP1L2, WNK3, DIPK2B, ITM2A, TENM1, FAM47B, OPN1LW, ARSF, RP2, DNAAF6, NLGN4X, AR, KLHL13, CYSLTR1, ATP6AP1, BCORL1, KLHL15, MAGED4B, P2RY8, SMARCA1, SLC25A6, LAS1L, ZNF630, PRKX, CCDC22, TCEAL2, BMP15, PHEX, STARD8, ERCC6L, CBLL2, CETN2, CHST7, SSX1, SLC16A2, EIF2S3, TAF7L, MAGEC1, SLC25A43, LUZP4, ARR3, NXF2B, GPR173, PHKA1, MED12, CD99L2, ZNF449, IL13RA1, VAMP7, XIAP, H2AB2, SCML1, TASL, GAGE10, IL9R, FUNDC2, PIR, DGAT2L6, SLC25A53, KLHL4, NAP1L3, RAP2C, LAMP2, GLUD2, RAI2, PRAF2, CUL4B, RHOXF2B, PPEF1, ESX1, SLC6A14, H2AB1, DMRTC1, TCEAL5, MECP2, RLIM, PLP2, SPANXD, CITED1, PHF6, STS, PAGE4, WDR44, PLCXD1, RIBC1, TSPAN7, ELF4, FGD1, NR0B1, ARX, MOSPD2, TMLHE, APEX2, YY2, IL3RA, AIFM1, SPACA5B, CXorf58, TNMD, ITIH6, ZBED1, RAB9A, IL13RA2, SMS, TMEM185A, AWAT1, PNCK, NUDT10, ZNF41, CT47A7, TRO, EOLA2, MAGEA9, GABRA3, REPS2, ANOS1, POF1B, PCDH11X, ACOT9, GAGE2C, PIN4, ZNF182, IRAK1, CHRDL1, GRPR, FAM9B, EIF1AX, F9, CTAG1A, SAT1, BCOR, FOXP3, MAOA, ABCB7, FHL1, UBA1, TCEAL4, S100G, TBC1D8B, FOXO4, TMEM187, IL2RG, NLGN3, AKAP14, MAGEB3, SH3KBP1, MAGEB1, SLC38A5, TFE3, HDAC6, VMA21, RPL36A, NUDT11, EGFL6, MAGEB4, MAGEB16, INTS6L, RENBP, RBMX, TKTL1, STK26, SNX12, PDK3, IGBP1, BRWD3, KDM5C, ARMCX3, PDZD4, FAM9A, TREX2, RTL8A, TENT5D, ZNF81, CA5B, MAGED2, PRICKLE3, ARHGEF6, MAGED1, CT47A9, TMEM31, FAM50A, MTMR1, GPR101, TEX28, MSL3, FTHL17, SASH3, CHM, FUNDC1, HSD17B10, C1GALT1C1, DYNLT3, SAGE1, GPKOW, OFD1, MAGEB10, TSC22D3, ZNF157, HTR2C, SCML2, TEX13B, MAGEA1, ATP1B4, ZCCHC13, CCNB3, SRPX, NXT2, RPGR, PGK1, ATP7A, SPANXN5, TRPC5, OPN1MW, SYN1, PABIR2, CDX4, MAGEB2, XPNPEP2, GPR50, MBTPS2, RHOXF1, TMSB4X, RAB40A, ARHGAP6, SRPK3, NKRF, OTUD6A, FLNA, GLRA2, RPS6KA6, FAAH2, NXF2, SYP, FAM199X, RBM41, GPR34, RPS6KA3, P2RY10, TCEAL8, RNF128, GAGE12C, PPP2R3B, AMER1, SATL1, TIMP1, KIF4A, HCFC1, CTAG2, GPRASP1, EDA, TRMT2B, NDP, AGTR2, MAGEA10, BRS3, DRP2, PCYT1B, HPRT1, IL1RAPL1, VCF2, ACSL4, ARHGEF9, USP11, CYLC1, RTL8C, DLG3, XG, MAMLD1, SH2D1A, CD40LG, TCEAL3, KDM6A, PORCN, OPN1MW2, MAGEA12, SPRY3, RTL4, PAGE2B, SYTL5, MAGEA8, POU3F4, MAGEB18, DMD, MCF2, EFNB1, EDA2R, SHOX, SLC35A2, ZDHHC15, CT83, MAGEH1, CCDC120, CLCN4, ZMAT1, SPANXB1, DDX53, NEXMIF, HSFX1, ARMCX1, RBMX2, ALG13, MAP7D3, BEX5, ZXDB, SSX3, SPIN2A, MAGEA2, H2BW1, UTP14A, MID1IP1, AMMECR1, ATP6AP2, UXT, TMEM255A, FMR1, IGSF1, MXRA5, BGN, TEX11, BCAP31, DIAPH2, DCAF8L1, GDI1, SSR4, RBM10, DCX, SPIN3, TBL1X, DKC1, CFP, GABRQ, CT47A3, XKRX, TGIF2LX, FAM47A, ENOX2, AMELX, SPIN4, GJB1, FAM156A, TMEM35A, MORF4L2, EBP, ARAF, LHFPL1, PAGE2, BEX1, GATA1, LAGE3, SLITRK2, SOX3, ZRSR2, PABIR3, HMGB3, CT47A6, CENPI, CXCR3
Column: supp_mss267_SupplementaryTable1-SummaryData.xlsx-exons-Unnamed_1
Caption: Supplementary Data

Genes (702): RHOXF2B, TEX28, TENM1, PGRMC1, PRPS2, VBP1, WDR45, FAM3A, MORC4, EMD, XAGE2, IKBKG, SPANXN1, SLC6A14, RAB9B, SPACA5, ZFX, SLC25A14, CSAG2, MBTPS2, ZBED1, MOSPD2, ITM2A, RAB40AL, CDKL5, CACNA1F, NHS, ARHGEF6, MPP1, ZNF81, KLHL4, NALF2, CNGA2, GPR173, F8, NONO, TRMT2B, H2BW1, SLC25A5, BEX3, CASK, ITIH6, HDAC8, DHRSX, NAA10, APEX2, TMEM164, CLIC2, MBNL3, VCF2, GPC4, MAP7D3, SCML2, CT47A11, TSPAN7, PLCXD1, DGAT2L6, FUNDC2, CT47A5, CT47A9, PNMA3, SPIN2A, TMEM185A, INTS6L, TIMM17B, GAGE12C, TBC1D25, TMSB15A, ZBTB33, XK, S100G, TCEAL2, GPRASP3, SRPK3, DUSP21, KLHL15, PRDX4, EDA, GAGE10, TMEM35A, SATL1, WNK3, RAB9A, KLHL34, SLC9A7, MOSPD1, GPR101, PABPC1L2A, RAI2, SPANXC, KCNE5, MID1IP1, FRMPD4, HDAC6, SOWAHD, SLITRK2, VSIG1, HCFC1, RPL10, TAF7L, CLCN5, STARD8, POLA1, ABCB7, LDOC1, TCEAL3, RP2, CD99L2, MCF2, ATP2B3, TBL1X, MAGEB18, HNRNPH2, ARR3, UBE2NL, CLTRN, RTL4, SPANXA2, SPANXB1, TCEAL4, WAS, FAM133A, POU3F4, PABPC1L2B, NOX1, BGN, ATP6AP2, GDPD2, APOO, ASB12, POF1B, DYNLT3, HTR2C, TRO, CYLC1, PRKX, TCEAL7, ATP11C, LAMP2, VSIG4, AIFM1, ACE2, RNF113A, GYG2, NXF2B, DCAF12L2, TLR8, DKC1, ESX1, PAGE1, FLNA, MAGEA8, NYX, SRPX, GABRA3, RPS4X, CHST7, KRABD4, NSDHL, UBQLN2, PGK1, MAGEA6, NUDT11, NXT2, RPA4, BEX2, PSMD10, KDM6A, EDA2R, FGF13, ZDHHC15, CCDC120, XG, PHEX, RPL36A, PNMA6A, ATP1B4, LAGE3, SPACA5B, IL13RA1, SEPTIN6, OFD1, OGT, PRPS1, ZXDA, TCEAL9, OCRL, ARHGAP4, CBLL2, XIAP, FTHL17, CLDN2, XAGE5, EFNB1, ARX, IGBP1, AMER1, BCAP31, CT47A8, FRMD7, DNAAF6, MAGEB3, GABRE, REPS2, UPF3B, XAGE1B, BEX5, RENBP, EBP, SLC6A8, ZMAT1, ZNF449, MAGEE2, OTUD5, PDHA1, SLC7A3, MAGED2, PORCN, SPIN3, GPR34, MAGEA9, CUL4B, GAGE12E, H2AP, FMR1NB, MAGEB10, PHKA1, GPKOW, OPN1LW, PDZD11, PGAM4, EIF2S3, GPRASP1, RBM10, CHM, SLC25A53, TNMD, PPP1R3F, IRAK1, GAGE12H, ZXDB, RTL3, GAGE12F, SUV39H1, TMEM187, UBA1, SRPX2, SMPX, MAGEC1, ELF4, PABIR2, LHFPL1, LONRF3, EOLA2, FAM47A, SSX4B, TCEAL5, UBL4A, BTK, PNCK, PIGA, PAGE4, NKAP, IDH3G, NXF2, NUP62CL, XPNPEP2, BCOR, FANCB, CCNB3, GLUD2, MSL3, PAGE2, OTUD6A, GPR119, SMARCA1, SPIN2B, ATP7A, RRAGB, BEX4, HMGN5, DLG3, YIPF6, CENPI, HMGB3, PNPLA4, PBDC1, CDK16, AR, HCCS, CD99, P2RY8, RLIM, DIPK2B, BEND2, ELK1, PLXNB3, RBMX2, GRIPAP1, IL3RA, CT47A3, MAGEB6, CSAG1, GPR50, SHROOM4, CTAG1A, DDX3X, VGLL1, PHKA2, GEMIN8, PIR, NLGN4X, TKTL1, CT47A2, SH3BGRL, WDR13, USP26, CFAP47, ARMCX5, AKAP4, GPRASP2, PAK3, HSFX1, RGN, SMS, PFKFB1, UXT, CT47A7, THOC2, CETN2, AMELX, HPRT1, GJB1, SPRY3, COX7B, SSX4, FAM120C, TXLNG, SSR4, AFF2, MID1, MAGEB2, CCDC22, NUDT10, RAB40A, BRS3, MED14, MAP3K15, TBX22, SSX5, MECP2, HUWE1, TEX13B, FOXP3, PAGE5, SPIN4, AP1S2, GLA, LAS1L, NXF3, FMR1, PHF8, PLS3, GPR174, SLC16A2, PRICKLE3, TAF9B, MAGEB4, SPANXD, CXorf58, KIF4A, GAGE12J, FAM199X, AKAP17A, FATE1, ARAF, SASH3, MAOA, SLITRK4, IL13RA2, ATRX, OR13H1, PLAC1, HEPH, RBBP7, FAM50A, ZNF630, XKRX, PCDH19, GUCY2F, VCX3A, ZC4H2, FUNDC1, RAB41, TCEAL6, CT47A4, CT47A6, NDUFB11, IGSF1, ZNF711, CT47A1, MAGEA1, MAP7D2, ARMCX3, DIAPH2, CDX4, TLR7, FTSJ1, RAP2C, GAGE12G, DOCK11, RIBC1, RPS6KA3, UTP14A, LPAR4, NAP1L2, COL4A5, MSN, ABCD1, ARMCX2, SPANXN3, SYAP1, OTC, STEEP1, RBM41, CTAG1B, MTCP1, CYBB, BMP15, RTL8A, TGIF2LX, PRAF2, SPANXN2, ZNF75D, SAT1, WWC3, H2AB3, SYP, ASMT, KLHL13, TMEM31, FAM47C, MAGEB16, H2AB2, FAM156A, TMSB4X, IQSEC2, TSC22D3, PLXNA3, GPR82, PCDH11X, PRRG1, MTMR8, ERCC6L, XAGE3, MAGEA3, SHOX, SSX2, MED12, GPM6B, SSX1, RHOXF2, MAGEE1, UBE2A, STS, MAGED1, USP9X, CD40LG, ACOT9, SYN1, VMA21, GCNA, TSR2, TFE3, FAM9B, AGTR2, F9, KLF8, GDI1, PPP2R3B, NEXMIF, PDZD4, PRRG3, ADGRG4, ZCCHC13, DMRTC1, DMD, MMGT1, CPXCR1, OPN1MW2, ASB9, FAM9C, HAUS7, RTL8C, HTATSF1, SOX3, SLC25A6, ZNF182, GRIA3, CXCR3, PABIR3, SH2D1A, MTMR1, DRP2, TIMP1, SLC38A5, IL1RAPL1, SYTL5, GAGE2D, CYSLTR1, PASD1, PAGE2B, VCX, VAMP7, PJA1, AVPR2, VEGFD, MID2, CT83, IDS, F8A1, SLC9A6, PIN4, NLGN3, ARSL, JADE3, ASMTL, UPRT, TEX11, TAF1, KCND1, ARHGAP6, TCEAL8, ZDHHC9, ARSF, TASL, GAB3, CTPS2, HSD17B10, RADX, RBM3, MAGEA12, SPANXA1, FHL1, STK26, CAPN6, FOXO4, ARSD, GNL3L, PQBP1, TAB3, ALG13, RS1, SAGE1, ALAS2, MAGEA4, MAGEH1, DNASE1L1, MAGEB1, ANOS1, SH3KBP1, SCML1, OPN1MW, GLRA2, SHROOM2, CHRDL1, CT55, SPANXN5, MAGED4B, H2AB1, AWAT1, ARMCX6, SMC1A, TCEAL1, TIMM8A, MAGEC2, CSF2RA, LUZP4, FAAH2, DDX53, PCSK1N, IL9R, FGD1, MAMLD1, NAP1L3, GAGE1, RAB39B, GRPR, G6PD, MXRA5, RTL8B, ARMCX1, RHOXF1, PIM2, PCYT1B, TENT5D, IL2RG, DCAF12L1, BCLAF3, ZRSR2, USP11, P2RY4, BCORL1, NR0B1, MTM1, GABRQ, CITED1, CSTF2, HDX, ATG4A, AMOT, GAGE2C, EIF1AX, DACH2, PLP2, PPEF1, RPS6KA6, RBMX, ZIC3, PDK3, GATA1, TSPAN6, SLC10A3, SYTL4, CT47A10, STAG2, ZNF280C, ACTRT1, CLCN4, TSPYL2, DCX, ARSH, KDM5C, IRS4, ATP6AP1, DCAF8L1, GPR143, P2RY10, RNF128, SNX12, DUSP9, DMRTC1B, ZMYM3, ZNF157, RAB33A, BMX, PTCHD1, ZCCHC12, PHF6, ENOX2, MAGT1, YY2, EGFL6, MAOB, OPHN1, ADGRG2, SSX3, IL1RAPL2, CFP, PABPC5, RPL39, ZNF41, SLC25A43, ITGB1BP2, TMEM255A, PNMA5, LANCL3, GSPT2, NHSL2, TMLHE, ASB11, BEX1, RPGR, NDP, C1GALT1C1, CTAG2, L1CAM, TBC1D8B, TRPC5, FAM9A, CXorf38, MCTS1, NKRF, MORF4L2, MAGEA2, WDR44, SLC35A2, AMMECR1, AKAP14, TMEM47, FAM47B, ARHGEF9, CNKSR2, BRWD3, TREX2, GK, NDUFA1, ERAS, MAGEA10, CA5B, MAGEC3, PLP1
Column: supp_mss267_SupplementaryTable1-SummaryData.xlsx-Sheet2-VCX2
Caption: Supplementary Data

Paper: PMC3603307
